Paper: PMC10822904
Source: Rummagene, which extracts columns of genes from supplementary tables. Genes are given as human symbols even where the study used another organism, and not in the table's order.

Column: fphys-14-1308690.nxml-TABLE_6-Unnamed_0
Genes (9): HAMP, DPP4, WDHD1, IL6, OMP, PLK2, HSPA1A, RPS19, IGF2
